Paper: PMC12217635
Gene lists read by software from the paper's tables and supplementary files (Rummagene). Names were converted to human gene symbols, whatever the organism studied; row order is not kept.

Column: 41598_2025_Article_7755.nxml-Table_1-Function; 41598_2025_Article_7755.nxml-Table_2-Function
Genes (10): F3, F9, F5, F11, F12, F10, F8, F7, ATP5PF, F2
